Paper: PMC10328164
Gene lists read by software from the paper's tables and supplementary files (Rummagene). Names were converted to human gene symbols, whatever the organism studied; row order is not kept.

Column: sj-docx-1-tct-10.1177_15330338231185285.docx-3-Table_S4_All_specific_mutations_2
Caption: sj-docx-1-tct-10.1177_15330338231185285 - Supplemental material for Comprehensive Mutation Profiling of Colorectal Cancer Patients With Lung or Liver Metastasis by Targeted Next-Generation Sequencing  Click here for additional data file
Genes (189): ERBB4 APC DICER1 GLI1 WRN GNAS GRIN2A JAK1 TET1 FRS2 EPHA5 MSH6 MLH3 IRF4 INSR DOT1L PIK3CA TNFRSF14 POLD1 LRP1B AXL ABL1 SRC TP53 TOP1 SETD2 HSD3B1 MST1R PTPN11 TRRAP MDM4 RET KDM5A STAG2 KMT2D KDM5C IRS1 RAD52 TP63 PIK3R1 RASA1 RECQL4 FAT3 PARP4 EGFR IRS2 PTPRT FBXW7 RUNX1T1 ATM CTCF EPHA7 BLM ERCC4 SOX2 MST1 ARID5B TSC1 NF1 PRKDC INHBA PTPRD MTOR NTRK2 BCL6 GNAQ LATS1 DNMT3B BRCA1 NCOR1 CDK8 PLCG2 PNRC1 PMS1 PTCH1 FLT3 AKT3 PALB2 ALK BCORL1 MRE11 RICTOR MAP3K1 ERCC5 FGFR1 FANCD2 ABRAXAS1 AURKA FANCI MET CBL KAT6A KMT2A ARID2 NEB KIT AMER1 EPHA2 PBRM1 ATRX PIK3C2G GATA1 SPEN RAD50 ERBB2 FANCA GSK3B MDC1 FGF14 FGF12 H3C4 CASP8 IKZF1 CHD1 PAK1 INPP4A NOTCH3 NUP93 KMT2C TET2 ADGRA2 CDKN1B ANKRD11 PTPRS BRCA2 POLE FANCE ASXL1 ROS1 AXIN1 BAP1 CHD2 EMSY ZNRF3 FANCM EP300 CIC SOX17 HLA-A H3C1 INPP4B HNF1B FANCC CYLD BCL2L1 PMS2 CDK12 CREBBP RAF1 H3C10 AR RB1 SOCS1 FLT4 FAT1 NBN RAC1 PIK3CG PDGFRA LATS2 PREX2 PDCD1 PPM1D PDGFRB JAK2 KDR MYC DAXX SPTA1 SUFU ARID1A NFE2L2 NSD1 FGF23 CDH1 CYP17A1 MAP3K13 ERG FLT1 IL7R CTNNB1 EPHB1 GATA2 CARD11 ATR GALNT12 GATA3 TNFSF11 ERRFI1
